Paper: PMC6561294
Gene lists read by software from the paper's tables and supplementary files (Rummagene). Names were converted to human gene symbols, whatever the organism studied; row order is not kept.

Column: pnas.1816847116.sd07.xlsx-Inflammation-related_genes-Gene_Symbol
Genes (123): ACP5, ADAM17, ADIPOR2, ADM, ADORA2A, ADORA2B, ALOX15, ALOX5, ALOX5AP, ANXA1, BCL10, BDKRB1, BPIFA1, C5AR1, CARD16, CARD8, CASP1, CCL3, CCL5, CCR2, CCR6, CD14, CD163, CD40, CEBPB, CEBPD, CHUK, CLC, CX3CR1, CXCL16, CXCR1, CXCR2, DUSP1, ENTPD1, F2R, F2RL1, FCGR2A, FPR1, FPR2, HIF1A, HPSE, HSPA1B, ICAM2, IFNG, IKBKG, IL10, IL10RA, IL10RB, IL12RB1, IL13RA1, IL17RA, IL18, IL18R1, IL1R2, IL1RAP, IL1RN, IL23A, IL2RB, IL32, IL4R, IL6R, IL6ST, IRAK3, IRAK4, IRF1, ITGAM, KLF2, LTB, LTB4R, LY96, MAP3K14, MAP3K7, MAPK14, MAZ, MMP9, MYD88, NAMPT, NFKB1, NFKBIA, NFKBIZ, NLRP12, NLRP3, NOD1, NOD2, ORM1, OSM, P2RX7, PECAM1, PIK3CD, PLA2G2D, PLAUR, PPARD, PPBP, PTAFR, PTPN2, RCAN1, RETN, S100A12, SELL, SELPLG, SERPINA1, SFTPD, SIGIRR, SOCS3, STAT3, TIMP1, TIPE2, TLR2, TLR4, TLR5, TLR6, TLR8, TMSB4X, TNF, TNFAIP3, TNFAIP6, TNFRSF1A, TNFSF13B, TRAF3IP2, TRAF6, TREM1, TRPA1, ZFP36

Column: pnas.1816847116.sd09.xlsx-NFKB-related_genes-Gene_Symbol
Genes (75): ALG6, ANKHD1, ANKHD1-EIF4EBP3, ARPC5, BCKDK, BCL11A, BCL2L1, BCL3, BDNF, CCL5, CD247, CD40, CD70, CD74, CDC37, CHD4, CXCR5, DDR1, DNAJA1, EIF5A, ENO3, FAM117A, FAM241A, FOS, FUT7, GADD45B, GDPD5, GNA13, GPBP1, HCFC1, HOXB6, IER5, IL18R1, IL1RN, IL23A, INO80D, IRF1, LASP1, LIX1L, LRRFIP2, LTB, MAP3K8, MLLT6, MOB3C, NFKBIA, NUP153, PCBP4, PFN1, PPP2R5E, PPP3CA, PRKCD, PTMS, PTPRJ, PURG, RAB10, RALGDS, RANBP10, RAP2C, RGL1, RHOA, RHOG, RIN2, SCAF4, SIN3A, SLC6A12, SOCS2, SPTB, STX4, SYMPK, TCTA, TMEM88, TRIB2, XPO6, ZNF217, ZNF800

Column: pnas.1816847116.sd10.xlsx-new_Suppl_Table_7_txt-gene1
Genes (42): BIRC2, BIRC3, BTK, CD14, CD40, CD40LG, CHUK, CSNK2A1, CSNK2A2, CSNK2A3, CSNK2B, IKBKB, IRAK1, IRAK4, LAT, LTA, LTB, LTBR, MAP3K14, MAP3K7, MYD88, NFKB1, NFKB2, NFKBIA, PRKCB, PRKCQ, RELA, RELB, RIGI, RIPK1, SYK, TICAM1, TLR4, TNF, TNFRSF1A, TNFSF13B, TNFSF14, TRADD, TRAF5, TRAF6, TRIM25, ZAP70

Column: pnas.1816847116.sd10.xlsx-new_Suppl_Table_7_txt-gene2
Genes (45): BCL2, BCL2A1, BCL2L1, BIRC2, BIRC3, BTK, CARD11, CD40, CFLAR, CHUK, CXCL8, GADD45B, IKBKB, IKBKG, IL1B, IRAK1, IRAK4, LAT, LTBR, MAP3K14, MAP3K7, MYD88, NFKB1, NFKB2, NFKBIA, PLCG1, PLCG2, PTGS2, RELA, RIGI, RIPK1, TAB1, TAB2, TAB3, TICAM1, TLR4, TNF, TNFAIP3, TNFRSF13C, TNFRSF1A, TNFSF13B, TRADD, TRAF1, TRAF5, TRAF6
